Source: Rummagene, which extracts columns of genes from supplementary tables. Genes are given as human symbols even where the study used another organism, and not in the table's order.

Genes (35): TNFRSF11A TNFRSF11B TNFRSF1A ADA CCL23 AGRP TNFRSF9 CXCL9 CXCL10 PRSS8 IL2RA CD163 TNFRSF1B CDCP1 AXL CCL19 SLAMF7 DCN CXCL11 SLAMF1 PTX3 CD40 CTSL CA5A REN TGFA MERTK CX3CL1 CCL20 TNFRSF10A ADM HAO1 HGF KITLG VSIG2
Column: JOIM-293-293.nxml--Protein

Paper: PMC10107454
